Gene lists read by software from the paper's tables and supplementary files (Rummagene). Names were converted to human gene symbols, whatever the organism studied; row order is not kept.

Genes (8): CD82, CRYBG1, DENND2B, KLF6, MMP11, ST13, ST14, ST7
Column: mmc1.pdf-0-ST1

Paper: PMC11785572
